Paper: PMC6412169 (part 2 of 2)
Source: Rummagene, which extracts columns of genes from supplementary tables. Genes are given as human symbols even where the study used another organism, and not in the table's order.

Column: mmc7.xlsx-Coexpression_with_liver_spec-Gene2_name
Genes (2311): DCTN1, CFL1, GZMM, CYFIP1, CYLD, UBA6, CTSE, PHB1, RANBP2, HECTD1, RASGRP4, TUBA8, CDC16, PPP2R5B, VRK3, HNF4A, TRIM41, IL3RA, UGT2A1, DET1, IFITM2, UBE4A, PLD4, CD8A, SMURF2, NCR2, ARHGAP9, SLC17A4, SEC24A, H3C3, ANO6, LCK, MX2, DEFB1, PPL, CPN2, SIKE1, ATP8B4, ANGPTL8, MASP2, SEC61A1, DYNC1I1, NKIRAS2, FUCA2, FBXW5, ADA2, CDKN1B, ISG15, CLEC4D, ARHGAP45, LTB, CD28, ATP6V1F, CLCF1, MYLIP, DYNLT1, EREG, UBAC1, TAX1BP1, PRKDC, F13A1, NUP153, CFHR3, GNMT, LCP2, HERC3, SLCO1B3, PRKCG, TNF, CFB, ATP6V0E1, GUSB, CCL11, HLA-DOA, HPSE, REG3A, CENPE, SHC1, TUBA1C, CSF1R, TMC6, PSMB4, CYP27A1, TRIM17, DUSP3, PSMA2, C5, DYNC1I2, S100A9, PCBP2, KITLG, TRAF3, GH1, ILF2, CYP4F2, ASB18, UROC1, PON3, TNRC6B, CTF1, RNF125, SPSB2, NF1, FBXL7, FGL2, PSMC4, HAL, GRIN2B, CD47, ZAP70, LILRB2, AIM2, ASB8, BHMT2, ELOC, UBB, VAPA, MLIP, RASAL3, LAMTOR2, WASL, IL12RB1, MAPK10, PTX3, ATP6V1E1, NCR3, IRF6, TTR, MUC20, UGT1A6, PSMD14, SCAMP1, CAT, TRIM46, PSMB3, SIAH2, CCR1, DNAJC3, IKBKE, AREL1, PJA1, KIF20A, IL18, ACTB, C5AR1, IL7, EIF4G2, STAT1, APEH, SEH1L, AOX1, EDAR, ACTR1B, CLEC4C, CLEC1B, CGAS, KIF22, RBX1, NCSTN, PELI1, MUC13, TRIM68, PIP4K2A, DEPDC7, RASGRF1, LECT2, NR4A1, CCNF, ASB6, BAIAP2, CD70, PSMC2, GJB1, PTPN11, FBXO9, RNASE7, ATP6V0D2, TNFRSF4, ASB3, TMT1B, DIO1, TWIST1, ELMO2, PIK3CA, NUP85, PSMD3, PRODH2, IL12A, RAET1E, AGO1, TXN, IL22, CDO1, ATP11B, APOC2, PCK1, PTGES2, PTAFR, C2, FBXL15, DAB2IP, RAPGEF2, TRIM8, LCN2, NR0B2, ASB2, MVP, IL17RB, PSMD5, CASP4, UBE3B, NFKB2, HUWE1, C4BPA, ADCY6, PADI2, TNFSF18, SPTBN2, CDC42, EPX, DUSP4, PTPN4, GBP2, ADAR, FOS, BTC, DCTN5, RAPGEF1, IRAK2, NUP88, GRB14, ASAH1, OPRM1, LRRFIP1, SLC38A3, PLA2G6, CD19, CD80, PSMD9, ISG20, TRIM37, TRIM45, CTSG, KPNA2, FBXL12, TNFAIP3, GMFG, GSK3A, FGF21, TNFSF14, BDH1, NME2, MMP3, DNM3, CREB1, TLR5, ADAM8, HLA-DMA, CCL3, RAB3D, NRG2, ACAA1, NRAS, IL2RA, TNFRSF11A, ANAPC13, NCKIPSD, HVCN1, FGF9, NNMT, FGFR3, MAP2K3, ADCY2, TIMP2, CHST13, RCHY1, IL3, PPP3CB, IL13RA1, TRIM26, ANAPC5, CPNE1, TICAM2, AMBP, SELL, BRAF, ABI1, FPR1, ATP11A, CD200, IL17RC, VASP, F13B, PROS1, GC, COMMD9, HSPA1A, TNFRSF1A, PLEKHO2, STIM1, IDH1, PIPOX, NOS1, AKT2, POLR3K, IL17RE, FCGR3B, APRT, CAPZA1, NFATC3, FGF17, MMP9, C7, ALB, SLC6A1, SVIP, OAS2, IRF8, TRPC1, TRIM32, ORMDL3, MLEC, STX3, RNF6, PRAMEF10, GLTPD2, KLHL21, TNFRSF14, UBR4, VAMP8, SERPINA4, IL1RAP, GCKR, CISH, USH2A, TLR2, SEC61B, CYP1A2, RHOF, IGSF23, NOS2, HLA-B, NHLRC3, NFAM1, ADH6, FGF20, FCN3, KCNAB2, IL18R1, TRAIP, STUB1, MTOR, MET, NKIRAS1, TLN1, KLRF1, SIGLEC1, HACE1, SLAMF6, CCR2, SOCS5, PRKCSH, MUC3A, HMOX1, RELB, PVR, IL6R, TUBB1, ATP6V1D, UGT2B7, ITIH2, NPW, PLCG1, SEC13, TUBAL3, SIGLEC9, GLYATL1, IRF7, MBL2, SH3KBP1, ITGAV, MNDA, KEAP1, JUP, BTN2A2, IKBKG, CYP2C19, CD3G, AFM, S100B, TANK, CCL2, C4B, IL31RA, LILRB5, DUSP7, JAK1, TRAPPC1, TTC36, DUSP5, KIF3C, AMPD3, CEACAM3, RSAD2, IFNB1, KSR2, PLG, UBE2Z, SRC, TBX15, ADGRE5, BRAP, NOS3, CHUK, SEC24B, FADD, KLC1, CXCL2, AP1S1, ALDH3B1, SPTBN5, CHIT1, CRTAM, PSMB9, DSG1, RNF216, GBP4, ELOVL2, ICOSLG, GLA, UBE3C, APCS, FOLR3, RAB3A, PRKCE, COLEC12, CD99, UBA3, UBA5, PANK1, TNFRSF9, IRF9, SLPI, KIRREL1, CD177, FBXL3, RASGRP3, ARRB2, RELN, HLA-A, PRKCD, NRG3, MX1, ARSL, ERP44, NUP42, ADH1C, TCIRG1, CTSF, RNF123, RNASET2, TLR4, CSTB, SKP2, WIPF2, TOLLIP, C5AR2, IL12RB2, IFITM3, SKP1, HAO2, BLMH, S100P, CDHR5, AGO4, PRCP, CSF2RA, OLR1, TNRC6C, GPR88, YWHAZ, TUBB4B, ATF5, GLYCTK, AP1M1, PPP2R5D, KLHL42, ITIH4, CYP26A1, CST3, UBA52, CYP7A1, DDOST, UGT1A9, NFKB1, GDNF, RNF135, ASGR1, DUSP1, CD96, CTSH, FBXL8, PPP2CA, HPR, PPP3CA, ATP6V1G3, ACTN2, BTNL8, IGFALS, FCAR, EIF4E, LILRB3, PAQR9, MYH2, KLRG1, CYBA, UGT1A3, IL16, CYP2C8, POLR1D, PSME4, EVA1A, C6orf120, BIRC5, PSME3, KIF4B, PSMB1, CSF3R, ABCB11, CD300C, GSDMD, SDS, MUC6, KIF26A, SEC24C, CRK, CLEC12A, LILRA2, APOF, UBE2J1, RAP1A, GSTA1, PSMA5, IL10RA, RPS6KB2, BAD, MT2A, DAO, ICAM3, SLC6A12, PRKCB, ITGA4, CUL5, F2, LAIR1, TNFRSF1B, SERPINB6, HPD, MRC2, CNTF, DEFB132, CLEC7A, MAGT1, AZU1, IL20RB, ADGRG7, CRP, ART4, HBEGF, TLR8, ATG12, CES1, MAP2K6, PKP1, PLAUR, TRIM21, TRIM36, CTSV, ACOT12, KIF18A, FABP5, NCK1, RNF217, CLRN3, KPNA7, CYP2A7, FBXL4, CTSK, ANGPTL3, AP2A2, SHBG, SH2B1, IL34, KHK, XDH, SEC14L4, XRCC6, CAMK2G, UFL1, POLR3G, ETNK2, CNDP1, KLRB1, NR1H4, H3C4, FBXL18, QSOX1, CD40LG, CYP2C18, NDC1, DYNLL2, IFITM1, ATP6V1B2, DOK3, ATP6V1G2, KLHL11, MEF2A, TUBA1A, SURF4, TPP2, TSPAN14, HERC2, PEBP1, BTN1A1, LRG1, IL22RA2, MAP3K11, SIGLEC8, CRACR2A, SIAH1, APP, PDZD11, NFATC1, UBE2A, PRKACB, VEGFA, ARTN, PSMD8, GSTA2, PFKFB1, CANX, CALM1, ALOX15, TP53, NAT2, TMPRSS6, SMURF1, DEFA6, RACGAP1, PPP2R5C, PKLR, HP, C8B, PPP2R1B, CD274, RETN, ZNRF2, FRS2, UBE2O, KIF5A, NRTN, HERC4, PRG4, CYP3A43, NUP93, MAP2K4, UGT2B15, KBTBD7, TXNDC5, POLR3GL, ATP8A1, IGFBP1, SERPINA1, NPDC1, TICAM1, ITLN1, TUBB2A, TREML1, MAP3K8, ANAPC11, UBE3A, RORC, SIRPB1, OSBPL1A, ABCC2, RAB24, OSGIN1, C9, ATP6V1H, EEF1A1, TKFC, RIPK2, RNF25, PRKAR2B, IL18RAP, LAMTOR3, PNP, EGF, DEFA5, BTNL2, KIF3B, TEC, UBE3D, MEFV, CR2, POLR3B, OXT, MAP3K14, PSMA1, CD300LD, HAMP, TRIM63, UBE2L6, ACMSD, BTN3A3, HECTD2, FBP1, RBP4, IFI35, SPTBN4, SEC22B, RHOG, CUX2, TRIM55, CETP, KIF4A, DERA, TRIM25, MALT1, SIGLEC7, HSPA8, CYP1A1, PYGB, YWHAB, AKR1D1, PPM1B, LY96, KIF2A, HEBP2, PDGFRB, FTCD, VAV3, ORM1, HRAS, MAPK3, PPIE, FOXO4, THRSP, UPP2, TRIM14, RNASE2, TRIM50, SPP2, STAT6, DPP7, LYZ, FGF5, CD59, NUP98, TNIP2, B4GALT1, F11, LRRC7, HLA-DQA2, CXCL8, TNRC6A, COL2A1, SERPINA10, GM2A, SPRED2, UBE2S, GATM, PSMB10, IRAK3, MYO1C, OAS3, MANBA, H3C2, APOC1, FUOM, CREG1, ADCY7, DUSP16, FGF7, PRDX4, STING1, POMC, POLR3F, PSMD12, UGT1A1, CDC50A, CKAP4, TMEM63A, AADAC, FGF19, CCR6, GBP6, SEC61A2, NFKBIE, EIF4A2, CD160, NUP205, SIGLEC12, PNPLA3, HTN3, LAMTOR1, SARDH, SLC28A1, TLR3, COTL1, C1orf35, CLEC10A, ECHDC2, IL4, IRAK1, RIDA, CD226, MAPKAPK3, ARL8A, NUP58, LIFR, CLU, MUC12, TAP2, IRS1, TRAF7, PSMB7, TLR9, ARPC4, GLB1, TLR6, RAB5B, ICOS, ICAM5, CD1D, MAPKAPK2, APOC4, TIRAP, SARM1, NOD1, CLEC2D, SUGT1, SLCO1B1, UBE2N, MAVS, RIPK1, DYNC1LI2, PSMB2, GLYAT, ERBB2, KLHL3, GNLY, PLAU, HERC6, PTK2B, ITGB7, ACTR1A, PZP, ANXA2, VCL, ITPR2, RAB7A, UBE2D4, TNFAIP6, SEC24D, PDAP1, OIT3, HECW2, DHX58, IRAK4, RIGI, ALDH1L1, OTC, ADAM10, TAT, KIF15, ATP6V1C2, ITGB3, GOLT1A, PIK3CD, CBL, PIK3R1, CYP2D6, CAP1, FETUB, IL15, GRB2, SULT2A1, SLC13A5, GYS2, TIMP1, TRAT1, MMP1, NRG4, EHHADH, FBXL19, IL4R, INPP5D, CSF3, FLT3, SFTPA2, TNFSF12, RAB27A, SERPINB3, UBE2V2, ARPC3, CCL5, RAC1, PROX1, LRR1, VAT1, NFATC2, SAA2-SAA4, DNMT3L, CAMK2B, IL22RA1, ITGB1, IFIT3, HLA-F, SRP14, BRI3, FBXW10, CMTM6, RNASE6, CD68, C6, PSMD2, CRKL, PIK3R4, GRN, CXADR, SYNGR1, ASB4, UBE2E3, PILRA, COLEC10, TRIM4, ANG, ULBP3, APOB, CASP10, FBXO4, PSMD11, PRKACA, VPS35L, IRS2, MAP3K3, MCL1, MAP2K1, BIRC3, RASA3, RASA1, IL33, NEU1, ARPC5, FGA, CRISPLD2, FN1, AADAT, APBB1IP, A1BG, REL, PRKN, PSMC1, POLR2F, H3C11, TUBB4A, KIF23, DYNLL1, CANT1, SDCBP, DCXR, G6PC1, HGD, RNASE3, APOA2, SERPINA5, CRLF1, BPIFA2, MASP1, IL24, CXCR2, VAV2, GOLGA7, CDKN1A, AP2M1, IL12B, CD34, GALNS, IFNL2, THPO, MMP8, FGF8, FLG2, CNKSR1, C3, GH2, TLCD4, KSR1, HABP2, TSC2, LBP, CNPY3, KLC3, RNF34, SEC23A, LRRC41, CSF2, TUBA3D, STAT5A, NUP155, CD247, ANAPC7, UGT2B4, TREML2, COMMD3, RGN, CUL7, MYO10, SAR1B, HERC1, DYNC1LI1, RBP5, TXK, DUSP8, HMGB1, MOSPD2, S100A11, UBE2C, ATP6V0A4, TNFSF9, FBXO2, GPR84, MOV10, FCER2, TAB3, CFHR4, TAPBP, FGFR1, IL20RA, LPA, COPB1, IL11, TRIM62, PAG1, RNF14, ENAH, GHDC, LTN1, TRIM35, PDE1B, SHC3, PLA2G2A, ASB11, KLHL22, CDH1, SOCS3, CD86, TNFRSF8, RAB18, CYP2E1, DNASE1L1, FTH1, ASB17, ART1, NDN, CD81, HSP90B1, SLC25A18, EIF2AK2, PCSK9, CD1A, FBXL20, PSME1, PHLPP2, NRG1, BTNL9, F12, PAK2, SLC51A, FMO4, ADCY9, DAPP1, PRR5, DUSP2, GCA, CD40, PIK3AP1, PELI2, POLR2H, ACTR10, WASF1, RDH16, TRIM56, BIRC2, ASB12, RASAL1, RNF41, CYP3A7, ALDH8A1, MYO9B, UBA7, KLRD1, HLA-DOB, CD1B, CYB5R3, BTN3A1, SP100, POLR3H, EEF2, NUP210, HRNR, GLS2, TNFSF8, CCL3L1, KPNA4, FOXA3, LGMN, SPTAN1, ARG1, IFNLR1, FLT3LG, BTLA, IFNAR1, BCAP31, KBTBD8, CP, PDCD1LG2, VTN, IRF4, NDUFC2, ADCY8, DEFA4, PDGFRA, KLHL5, F10, PSEN1, SLC17A2, FABP1, OASL, DCTN4, DEFB124, NUP62, OTUD5, HAO1, CFHR1, LGSN, ITIH1, DSP, DZIP3, P2RX7, MARK3, RNF111, MAN2B1, TXNIP, ARPC1B, MOGAT2, JUN, FBXO27, UGT2B10, SIGLEC10, PPP3R1, IL9R, CTSD, S100A7, TRIM5, FBXO17, ASS1, TRIM38, FCN2, EDA2R, GGH, DEFA1, TMT1A, PAK1, HAAO, SEC61G, SIRPA, CTSO, WSB1, FGF2, HTN1, DSC1, F7, CCL16, CALM2, ATP6V0A1, PIAS1, SPRED1, NLRC5, KIT, FCGR2A, PELI3, QPCT, AKT1, TFR2, DSN1, BTBD1, SERPING1, KLHL20, MAPK7, APAF1, SLC22A25, ANXA1, XRCC5, VHL, UGT1A4, PLD3, SRD5A2, ALDOB, SAA1, TRIM31, RAF1, CASP1, DCAF1, CSNK2B, SERPINA7, CSF2RB, STX4, VAMP3, LPCAT1, IL6, LGALS9, ITIH3, NLRX1, AHCYL1, CYSTM1, SPRED3, GFRA3, FGF1, FCER1G, RNF115, MUC21, SLC2A5, PDE1C, PANX1, RAB6A, CCL22, IL27, CYP2J2, CDC34, ABCC6, PLPP4, FCGR1A, STX1A, MAP2K7, PRDX6, NR1I2, PLAC8, PPP2R5A, ATP7A, SMLR1, SAA2, GBP1, CTSS, PSMD6, RIPK3, TRIM2, CLEC4A, ACY1, CAMK4, POLR2K, TNFRSF13B, TCN1, LAMP2, BTN3A2, MMP2, REEP6, CXCL1, LTA, EEA1, ASB9, GDI2, DEFB134, ULBP1, ADGRG3, RAB10, EGFR, GRK2, BLK, CD74, STAT3, HLA-DRB5, PIK3CB, GPI, ASGR2, KIR3DL2, UGT3A1, UBC, FAF2, RNF144B, IFNA1, BRK1, RAB14, POLR3C, RNF182, PPP2R1A, PPP2CB, IL27RA, TRAF2, PPP2R5E, FGB, INHBE, KIFAP3, CAMK2D, PDE1A, PIM1, UBE2E1, IL17C, HSPA1B, PIK3R3, ATP6V0B, PI3, FGFR4, NCAM1, CD14, RNF114, ACSM2B, TUBA3C, PDGFB, XYLB, WASF3, RNF19B, SLC2A3, EIF4E2, MEF2C, LEAP2, UNC13D, TBC1D10C, KPNA1, CAND1, RPS6KA2, GRIN2A, GFRA1, RAP2B, FGF22, PSAP, DYNC1H1, LY86, NCF4, PDXK, UNKL, SLC44A2, TREM1, PRKAR1A, CYP2A6, LILRA5, GAB1, ONECUT1, POLR3D, COL1A2, PHLPP1, KL, HMOX2, CDA, ZBP1, CLTA, PSMC5, RILP, FBXO7, NCKAP1L, GSK3B, IQGAP1, ARPC2, CCL4, WDR83, PIGR, MME, NR1I3, LIF, ATP6V1B1, AP1S2, UBE2F, PLD1, TUBA4B, UNC93B1, TNFRSF17, INSR, KIF11, TRIM29, ALOX5, SFTPA1, ASPG, ADH1B, PDGFA, RTP3, ITGB2, FGG, FBXO22, TRIM34, CYP3A4, UBE2W, BPIFB1, BPIFB4, FYB2, TRIM6, CYP3A5, CDC26, SYNGAP1, KCTD6, INPPL1, RAP1GAP2, PRKAR1B, NUP188, ASB14, ALDOA, HSD17B6, ITGAM, PTPRA, NFKBIB, TPR, HSD11B1, PIK3R2, KLHL2, WIPF1, UBE2E2, PSMD7, PYCARD, PEA15, ADGRE3, IFNL3, HLA-DQA1, ATP6AP2, DGAT1, AKR1C4, PLA2G12B, SOS1, FBXO21, APOH, ACLY, LTF, ICAM2, ACTG1, C4BPB, BCL10, FBXW7, RND1, GLIPR1, SNAP29, NUP54, GBP7, KLKB1, GBP3, ERBB3, RNF138, IFNA5, ABCE1, HLA-C, PRTN3, SERPINA11, COL3A1, PLGLB1, CTSA, RASGRF2, F9, TRPM2, ANAPC10, CD36, IDO2, OPRD1, ABCG5, CDC23, ALDH4A1, TRIM9, MAPK14, RASGEF1A, RASA4, VCAM1, ACP3, COLEC11, CNTFR, ELFN1, FBXW12, FBXW4, RNF4, S100A8, DBNL, SERPINF2, RBCK1, FPR2, SLC27A5, PAH, CD300LG, TUBB6, FMO5, ARIH1, UBR2, TRIM10, EIF4G1, MYH9, LAIR2, CD79A, RAB37, MID1, DNM2, LGALS3, UBE2J2, SLC25A47, RASAL2, MGST1, MAPK13, BTBD6, TMEM179B, CCT8, SPTB, TEK, ATAD3B, FTL, PSMA3, NPC2, ARMC8, PRKCQ, GRIN2D, TRIM69, LIMK1, MMP25, DDX3X, CD200R1, DCTN6, HLA-DRB1, SIPA1, AP2B1, KNG1, MIB2, IER3, PA2G4, DOCK1, MDM2, PTEN, FLNB, AKT3, RAB31, RNASE4, PJA2, SH2D1A, CUL1, NUP43, MUC15, COL1A1, CBLB, ARAF, PSMD4, CPB2, CYP4A11, CD1C, CREB3L3, ANAPC1, UBE2L3, CYP2C9, ANGPTL6, FOXO1, CTSB, ACTR2, NCR3LG1, ATP6V1C1, EIF4E3, PIANP, NUP160, AP2A1, APOA1, CALR, ORM2, FRMPD3, CEACAM6, CD33, PIP4K2B, FBXO11, GRAP2, MAP3K7, PROC, LILRA1, HLA-G, TF, PSMB5, GPLD1, APOC3, FMO3, BTN2A1, CD46, CD180, PRLR, HGFAC, ASB5, HLA-DRA, PGLYRP3, IST1, BLNK, IRAG2, NLRP4, S1PR1, GCGR, PSMA7, PON1, POLR2L, HK3, TAP1, CD300A, CCL17, DCTN2, UBR1, NFKBIA, AFP, PSMD10, COL17A1, CCND1, ITGB5, HSP90AB1, ARID3C, MAOA, RBBP6, FUCA1, IL1A, ADCY5, LILRB4, MAPK11, H3C6, KLHL13, UBE2G2, HJV, KIF2C, AP1G1, ADH1A, DLG4, BPIFA1, IKBKB, LAT, NFASC, IL2RB, POM121, ACTR3, OSCAR, UBA1, BHMT, C2orf72, ITCH, EP300, TNFSF4, TMEM82, BCL6, SEC14L2, HPX, BCO2, NAPRT, CEBPD, MTTP, ATF1, YES1, VWF, POLR1C, ATG5, FYN, CRISP3, BST1, MST1, GAB2, DPYS, CPPED1, IL33R, GLMN, UBE2H, RLIM, POU2F1, HSD17B13, NCF1, PTPRJ, CPNE3, MYC, AGO2, ATP6V0E2, KIR2DL4, ATP6V1E2, KPNA3, RET, CBS, SAA4, TLR10, DUSP6, ARPC1A, IL13, RAB4B, AKR1C2, CR1, ANAPC2, KPNB1, IL7R, IL37, FRK, CFD, P2RX1, RORA, ABAT, ABCG8, NEDD4L, AP1M2, A1CF, SLC15A4, TUBB3, ZBTB16, GAS2, PTPN2, MLST8, IFI16, PGM2, THOP1, SERPINA3, RELA, TLR7, BCL2, SOCS2, ITK, FYB1, CPS1, CASP3, KLHL25, MGAM, AGMO, CCL20, SLC11A1, AQP9, PTGS2, LONRF1, RASGRP1, TNFRSF11B, LTBR, NPEPPS, BTK, ACSM2A, LIME1, MEX3C, EBI3, DCTN3, CAMK2A, ELMO1, IL1RN, CLEC5A, RNF130, JAML, AZGP1, LAMP1, ATP6V0C, LYN, PAK3, CTLA4, CFI, KLC2, PSMA4, ATP6V1G1, CARD11, AKAP9, ATG7, NUP50, CD101, EIF4A1, FGR, DHX36, OLFM4, IFIT1, LRSAM1, PRKG1, PILRB, TRIM11, CFHR2, HLA-DMB, TNFSF15, VNN1, IFI6, BATF, TAB2, TXLNA, FBXO30, ADCY1, STK10, KMO, ASB1, SIGLEC6, CD300LF, ALAD, EVL, RAB9B, BRWD1, PSMC6, TDO2, CCL19, IL1B, MCEMP1, PKM, UBE2D2, ENTPD5, NECTIN2, CTSL, ELOB, CXCL10, SLC10A1, LNPEP, CUL3, CHGA, TRAF6, ABL1, RNF19A, SEMG1, BCHE, PLD2, PGLYRP2, SULT1E1, REG3G, DMGDH, NUP133, ELANE, SLC38A4, PIP5K1A, PRKCA, CYP8B1, IRF1, C4A, UBE2D1, UBE2R2, CEP290, PLCG2, ASB13, AP1S3, PCSK6, CRHBP, LMO7, CYFIP2, LAT2, DTX3L, ASB16, ITGAX, ATP6V0D1, RNF7, LAMA5, C3AR1, AGER, NEDD4, RPS6KA5, RAP1GAP, RASA2, RPS6KA3, DGAT2, KBTBD6, AP2S1, IL18BP, UBE2G1, HERC5, ACSM3, PSMB8, RAPGEF3, UBE2K, TRIM3, JAK3, PRAP1, BPIFB6, DEFB126, LAG3, ALDOC, WWP1, CPN1, PDPK1, CLEC6A, FCGR3A, MUC17, C1QB, CYBB, HIF1A, SOX2, RNF213, WAS, TUBB8, C1S, UBOX5, CD58, NLRC4, PRKAR2A, POLR3A, SLC27A2, AGXT, MAPKAP1, C1QA, INHBC, NBEAL2, SPDYC, SPSB4, IFNAR2, CARD9, DHX9, CNKSR2, MKRN1, NEFL, STK11IP, ICAM1, CTNNB1, MYD88, NOD2, GHR, IGF2R, DIAPH1, SNAP25, PSMA6, KLB, HLA-DQB2, RPS6KA1, GYG1, ANAPC4, MUC5B, UBE2M, SERPINA6, IFNA21, ABCA6, KLRC1, UPB1, SOCS1, PPP5C, KIF3A, TNFSF13, CNN2, FBXO10, TTPA, MAP3K1, ZNRF1, CD44, CREBBP, PRG2, ABI2, H3C12, USP18, FCN1, FBXO41, BAAT, UBE2V1, FGF18, ASB7, KRAS, EPO, ARF1, HAVCR2, UBE2D3, NCKAP1, TOM1, PSMC3, MICB, FBXW2, GSN, DNAJC25, DOCK2, FRS3, TGFB1, TNFRSF13C, SLAMF7, CLTC, C8G, CD53, SIGIRR, TM4SF4, FBXO32, PAFAH1B2, IFNGR2, IL13RA2, RAP2C, HS3ST3B1, BTRC, SPTBN1, STOM, HPN, ECSIT, VCP, SLC22A7, APOA5, GAN, ERAP2, MRC1, NCF2, IL10, FBXL22, PYGL, AGPAT2, FCGR2B, DNM1, ANGPT1, IFIT2, CDK13, KLC4, TNFRSF18, HGF, MRE11, RBSN, ERBB4, TLR1, HEXB, SNAP23, PIP4K2C, CIITA, WASF2, RAP1B, IMPDH1, MAP2K2, TREML4, RPS27A, IRF5, PGM1, TUBA3E, EGR1, PROZ, FBXW9, TUBB2B, F5, CYP2B6, ACOX2, SH3RF1, PFKL, NLRC3, TRIM22, PRL, PLGLB2, NUP37, IFI30, MUC5AC, CAPN1, FBXO40, VIM, THEM4, MUC1, CCR5, CDK1, ADRA1A, DUSP9, CD8B, FBXO31, NLRP3, CYP4F3, RIPPLY1, TYROBP, FOXO3, IFNL1, CD22, NUP214, ASCL1, RNF126, PGAM1, PSME2, IRF3, DTX4, MAT1A, WIPF3, MAPK1, PIK3C3, PSMB6, AKT1S1, HRG, CYP39A1, IL32, NIT2, AGA, HOGA1, MS4A2, IFIH1, GSTM1, AGXT2, ANPEP, SPTA1, NUP107, PML, KLHL41, CUL2, H3C7, KCMF1, LTA4H, CDC20, LNX1, RAB5C, IL11RA, KPNA5, PDCD1, TUBA1B, MYO5A, HGSNAT, CASP2, PIP5K1B, DNAJC13, LIPC, TNFRSF12A, GRIN1, GOLGA6B, HYAL1, ATP6V1A, CCT2, IP6K2, CD4, KDM8, PGRMC1, ETNPPL, CSF1, CD207, C1R, IL36B, OSMR, MGRN1, IRF2, NUP35, RNASEL, CYP4F11, JUNB, CD3D, SLC39A5, TUBA4A, PIN1, LILRA4, SH2D1B, AGO3, CTSC, RAPGEF4, AAAS, HECTD3, SYK, MPO, SLC22A9, H3C14, UBE2B, FBXL13, RHOA, B2M, CD93, SIGLEC11, ARSA, SIGLEC5, TRIB3, DDX41, GFRA2, PTPRB, IL23R, SEC31A, PLPP5, FBXW8, IL17RD, ATP6V0A2, ERAP1, HLA-DPB1, VAV1, IL1R1, AGL, BPIFB2, RICTOR, ADCY3, PDIA3, CLEC4E, SERPINB1, CSK, SLC2A2, RAG1, ELK1, UBE2U, TBK1, GNS, CFHR5, UBE2Q1, SUMO1, ADAM17, STBD1, CD300E, RANBP9, TYK2, PSMA8, SQSTM1, EIF4G3, POLR2E, IQGAP2, TNFSF13B, RAB44, SPSB1, CDC27, NLRP1, MAPK12, PTPN1, IL1R2, ATF2, FBXL5, XAF1, AP1B1, ASPDH, DNAJC5, PTPN6, GLDC, IL2, PTPRN2, SIGLEC14, AHSG, FASLG, CD209, TUBB, FGF23, ITGA2B, CD3E, SAMHD1, IL17RA, TAB1, HSPA5, HCST, OSM, PAQR3, GBP5, CEACAM1, KLRK1, SERPIND1, TREM2, ITPR1, PTK2, CD63, PSTPIP1, ENPP4, CD55, CD79B, PSMD1, GATA3, IL5RA, JAK2, HSPA6, ARRB1, SIGLEC15, CAB39, ATOX1, CLEC2B, IL17F, CXCR1, IL36RN, ZEB1, OSTF1, KLRC2, TRIM71, ROCK1, ADH4, FBXW11, MAPK8, FCER1A, GSTP1, C1QC, PCK2, C8A, ARIH2, DUSP10, ARSB, ITGAL, CD27, S100A1, SERPINC1, SLC22A10, IL10RB, PRSS3, TNFRSF25, MIF, ABCB4, SH3GL2, CASP9, CFH, KCTD7, CD300LB, IL20, ACSM5, IFNG, HMGCS2, CAPZA2, POLR3E, CASP8, KIF5B, ORAI2, IL2RG, HSP90AA1, RAE1, HCK, DEGS1, STAT5B, IL6ST, PSMD13, IL19, FBXL14, FSCN1, FGFR2, FGF10, SHC2, PIP5K1C, SMARCA4, TRIP12, EIF4A3, SLCO4C1, RHOU, IMPDH2, TMBIM1, RNF220, MAPK9, IL15RA, YPEL5, FZR1, ADCY4, CRCP, ITPR3, PPIA, IL36R, CLDN14, IFNGR1, SLC30A10, PTPN22, BCL2L1, EDA, SLC22A1, PSMF1, PRSS2, FGL1, UBE2Q2, TRIM39, PGLYRP4, KLHL9, HLA-DPA1, EDARADD

Column: mmc5.xlsx-Sheet2-Gene1
Caption: Supplementary material 5Co-expression analysis between redox genes
Genes (170): FBP2, TXN2, NFE2L2, ALDH4A1, ME3, ME2, SHMT1, MTR, PNPLA3, SOD1, ALDH1A3, OPLAH, GSTM4, IDH3A, PRDX5, GGT7, MDH2, ALDH3A1, NOX4, IDH3G, ALDOA, RPE, ALDH2, NOX3, MTHFD1L, ALDH8A1, TXNDC11, G6PD, PFKM, MTHFD2L, PRDX3, GPX1, TP53, GSTO1, GLUD2, GSTM5, PRDX2, TIGAR, GSTM2, PARK7, SESN1, TXNRD1, ALDH1A1, ALDH1A2, NQO1, GSTO2, GSTA4, HMOX1, FOXO3, GGT1, ALDH1B1, PCYOX1, GSR, GSTA1, GPX6, TALDO1, IDH1, IDH3B, DHFR2, MTHFD1, GSS, CD44, NME8, CAT, GSTA5, SESN3, GLRX3, GLS, ALDH3B2, TKT, TXNDC12, GPX4, HIF1A, CYBB, ALDH6A1, PCSK9, GCLM, ALDH3B1, FBP1, MTHFS, TXNDC9, SESN2, ALDH1L2, GGT5, GPX2, SOD3, SHMT2, PRPS1, ACSS1, GPX8, SQSTM1, MTHFD2, GAPDH, PGM1, PKM, GSTA2, FOXO1, MDH1, ALDH1L1, ALDH18A1, ALDH3A2, PRDX1, ALDOC, ALDH5A1, DUOX1, GSTM3, PRPS2, DHFR, PGD, TXNL1, ACSS2, GLRX, PRDX4, DUOX2, NME9, GPX3, TXNDC17, GSTK1, TXNDC15, GSTA3, PGLS, LOC102724197, H6PD, TXN, PGM2, PFKL, ATIC, AMT, GGH, GLUD1, GPX5, TXNL4A, TXNDC16, NUDT1, TXNRD3, ME1, GPI, EPX, NNT, TXNL4B, RRM1, GCLC, SOD2, GLRX5, FASN, ALDH16A1, ALDOB, PFKP, ALDH9A1, GART, FOXO6, GGCT, GLDC, FOXO4, MTHFR, IDH2, GSTM1, TXNDC5, FPGS, GLRX2, GGT6, TXNDC2, TXNDC8, TXNRD2, PRDX6, TKTL2, NOX1, PKLR, ALDH7A1, GPX7

Column: mmc5.xlsx-Sheet2-Gene2
Caption: Supplementary material 5Co-expression analysis between redox genes
Genes (170): MTHFD1, TXNRD3, GLS, FOXO4, TXNDC5, HMOX1, GGT1, SHMT1, PCYOX1, NME9, IDH1, GSTA2, ALDH1A1, GPX1, GLRX2, HIF1A, FASN, NOX3, GLRX, GGCT, FOXO6, TXNRD2, DHFR2, ALDH6A1, PRDX6, GPX3, ALDH2, OPLAH, TXNDC15, TXNRD1, ALDH18A1, SESN1, ACSS2, MDH2, NOX4, NUDT1, GLUD2, MTHFD2L, ALDH9A1, TXNL1, ACSS1, ALDH3A2, GGT6, PRDX1, GGT5, SQSTM1, GPX6, FPGS, NOX1, GSTA1, IDH3G, ALDH3B2, SESN2, PGLS, GSTM4, GSTO2, IDH2, TXN2, TALDO1, GCLM, ALDH1L2, GAPDH, ALDH3A1, DUOX1, GPX8, IDH3B, PKLR, TIGAR, ALDH4A1, CYBB, GSS, SOD1, ME1, GGT7, GSTO1, GLRX5, NOX5, MTHFD1L, TKT, PNPLA3, PFKM, PGD, ALDH1A2, RRM1, GSTA5, GSTA3, GLRX3, PRDX5, ME2, H6PD, GPX2, TXNDC8, GSTM1, GPX4, MTHFR, ALDH1A3, PRDX4, NQO1, NFE2L2, MTHFS, GSTM2, CAT, PFKL, SHMT2, FBP2, PRDX2, ALDH5A1, TXNDC17, GPX7, NME8, GSR, EPX, PRDX3, PGM1, ALDH1L1, DUOX2, ALDH1B1, PARK7, PGM2, IDH3A, MTR, ALDH7A1, TXNL4B, GLDC, MTHFD2, ALDH3B1, PFKP, TXNDC16, PRPS1, TXNDC2, MDH1, DHFR, TKTL2, TXNDC12, SOD2, SOD3, FBP1, ALDH16A1, FOXO1, LOC102724197, GPI, TXN, ATIC, G6PD, TXNL4A, TXNDC11, GSTA4, ALDOA, GGH, ALDOC, ME3, PRPS2, TXNDC9, GART, RPE, GSTK1, ALDOB, GPX5, ALDH8A1, PCSK9, PKM, CD44, FOXO3, GLUD1, AMT, GSTM5, TP53, GSTM3, NNT, SESN3
